Paper: PMC9834051
Gene lists read by software from the paper's tables and supplementary files (Rummagene). Names were converted to human gene symbols, whatever the organism studied; row order is not kept.

Column: 41592_2022_1708_MOESM4_ESM.xlsx-Supplemental_Table_1-Gene_Name
Caption: the proportion of ABC reads present within reproducible RBFOX2 peaks also mirrors eCLIP (Fig. **1**)  Tables of top SLBP genes, total read counts and reagents
Genes (83): CEP89, H2BC1, H1-6, H2AC4, H4C11, H1-5, NR6A1, TUT1, ANKLE2, H2AC21, H2AC16, H3C13, H2AC1, FTL, H2AC25, H2AC13, DYNC2I1, H3C2, H2AC6, H4C2, H1-4, H2BC4, NCOR2, ANXA11, H2BC7, H2AC15, H2AC20, ADM2, H2BC21, MT-ND4, RNF125, H2BC9, EHD1, CACNB2, H4C1, H2BC11, H2AC17, UBA6, H2BC6, H4C12, H4C5, FEZF2, H2BC12, H2AC12, H2BC8, H3C10, H2BC17, MYC, ZNF629, H2BC5, H2BC26, H2BC15, PIF1, H2AC8, H1-2, H3C15, JMJD1C, ANP32A, H4C3, TMEM204, HCN1, RBMS1, PTK2, EZR, H2BC13, CKB, H2AC7, POT1, H4C4, H4C8, H2AX, HIVEP1, H4C9, H2AC11, ZFP41, EML2, ACSL3, H3C12, H3C7, H3C1, PTPRS, H1-3, H2AC14

Column: 41592_2022_1708_MOESM4_ESM.xlsx-Supplemental_Table_1-Unnamed_2
Caption: the proportion of ABC reads present within reproducible RBFOX2 peaks also mirrors eCLIP (Fig. **1**)  Tables of top SLBP genes, total read counts and reagents
Genes (82): CMIP, NOP14, H4C4, H2BC1, H2BC26, MAP4K3, TMEM204, H1-4, NCOR2, RBMS1, AACS, H1-5, H3C2, H2AC15, H4C1, EHBP1L1, RPTOR, CLASP2, H1-2, H4C8, SSBP3, H4C2, H2AC8, H2BC13, H3C12, KDM4B, H2BC4, H2AC17, H4C5, H2BC12, PLEC, FLNC, H2AC11, H4C9, PPP1R3E, RTN2, SHB, PTK2, H3C7, H2AC21, H2AC7, H2AC25, H1-3, MICOS10, KLHL36, H3C3, UNC13D, H2AC4, GRAMD4, H3C10, H2AC13, CCNY, H2BC8, JAG2, H4C11, TMEM181, HPCAL1, TRRAP, H2BC15, H2BC17, H4C12, H2BC7, H2AX, GSE1, H2BC5, H2BC11, KMT2D, ASS1, KDM2B, H2AC6, RBM20, H2AC12, H2BC9, H4C3, H2AC20, PEX6, EEF1A1, H3C15, H2BC21, MFN1, H3C4, RNF216

Column: 41592_2022_1708_MOESM4_ESM.xlsx-Supplemental_Table_1-Unnamed_4
Caption: the proportion of ABC reads present within reproducible RBFOX2 peaks also mirrors eCLIP (Fig. **1**)  Tables of top SLBP genes, total read counts and reagents
Genes (52): H3C2, H2BC12, H2BC5, H3C10, RACK1, H2AC21, H2AC17, H2AC7, PTK2, H4C4, H3C7, NCOR2, H2BC4, H2AC8, H2AC20, H2AC15, H4C12, H2BC9, H2AC12, H2BC8, H2BC17, H2AC6, H2BC21, H2AC11, H2BC26, H2BC11, H3C4, H2BC13, H2BC7, H4C9, H2BC15, H1-2, H4C11, H2AX, RPLP1, H3C12, H4C1, H2AC25, H4C2, RBMS1, KMT2D, HPCAL1, H2AC13, MT-ND4, H4C8, H2BC1, ASS1, H4C3, H4C5, H1-3, MT-ND2, H1-4

Column: 41592_2022_1708_MOESM4_ESM.xlsx-Supplemental_Table_1-Unnamed_5
Caption: the proportion of ABC reads present within reproducible RBFOX2 peaks also mirrors eCLIP (Fig. **1**)  Tables of top SLBP genes, total read counts and reagents
Genes (66): H2BC12, H2AC7, H4C8, H2AC15, H2AC13, PTK2, H2AC17, H2BC1, H3C14, H4C9, H3C4, BRD2, H2BC15, FBXL19, RPS6, H4C1, H2AX, H2AC20, H2BC11, H2BC9, SHB, H2BC13, DPH5, H3C13, RPL23A, H4C3, FPGS, H2AC21, H2AC25, H2BC18, H2BC17, H3C1, H1-5, H2BC26, H4C12, H4C5, H1-4, H4C2, H4C4, H2AC4, H3C2, H2BC8, H1-2, H2AC1, H4C11, H2BC4, H3C3, H2AC18, H2AC8, ZNF24, H2BC3, SOCS7, H2BC5, H3C7, TANGO2, H2AC12, H3C10, H2AC6, CTSC, H2AC11, USP48, SHC2, H2BC7, H2BC21, H3C12, H1-3

Column: 41592_2022_1708_MOESM4_ESM.xlsx-Supplemental_Table_1-Unnamed_6
Caption: the proportion of ABC reads present within reproducible RBFOX2 peaks also mirrors eCLIP (Fig. **1**)  Tables of top SLBP genes, total read counts and reagents
Genes (75): H2AC15, H4C12, H4C11, HSP90AB1, H2AC18, H3C12, H2BC12, PKD1, H2BC8, S100A11, H2AC4, RPS18, SYCP2L, H4C5, DDX39B, H4C1, MT-ND6, PTK2, H1-4, RPL23A, H4C8, H2BC5, RPL27, H2AC12, H2BC13, HSPA8, H2BC7, H2BC17, H2AC20, H1-5, H2BC15, HBE1, RPL9, H1-2, H2BC18, RPL18, H2BC26, EEIG1, H3C4, H3C10, H4C2, H3C7, H2AC25, ZMIZ2, H2BC9, H4C9, H2AC11, H4C4, ENO1, H2AC8, ACTB, H2AC21, H2AC6, H2AC17, H2BC21, EEF2, H2AC13, MT-ND4, H2AX, RPS23, H4C3, H3C13, MT-CO2, CKS1B, H3C3, RPL23, H2BC1, RPS16, H3C2, H3C1, RPL35, H1-3, RPL32, H2BC11, H2BC4

Column: 41592_2022_1708_MOESM4_ESM.xlsx-Supplemental_Table_2-Unnamed_12; 41592_2022_1708_MOESM4_ESM.xlsx-Supplemental_Table_3-Antibody
Caption: the proportion of ABC reads present within reproducible RBFOX2 peaks also mirrors eCLIP (Fig. **1**)  Tables of top SLBP genes, total read counts and reagents
Genes (11): SLBP, PUM2, RBFOX2, PRPF8, FAM120A, LIN28B, EIF3G, ZC3H11A, DDX3X, IGF2BP2, SF3B4
